Paper: PMC1315331
Gene lists read by software from the paper's tables and supplementary files (Rummagene). Names were converted to human gene symbols, whatever the organism studied; row order is not kept.

Column: 1471-2180-5-66.nxml--Strain_id
Caption: al. [16,17], identified 33 tandem repeats with a repeat unit equal or larger than 1**2**  S. pneumoniae reference strainsRP36RP37RP38RP39RP40RP41RP42RP43RP44RP45
Genes (29): ABCA4, ARL6, BEST1, CA4, CERKL, CLCC1, CNGA1, CRB1, EYS, FAM161A, FSCN2, GUCA1B, IDH3B, IMPDH1, NRL, OFD1, PCARE, PRPF3, PRPF31, PRPF8, RDH12, RPE65, RPGR, SAG, SEMA4A, SNRNP200, TOPORS, TTC8, TULP1

Column: 1471-2180-5-66.nxml--strain_id
Caption: al. [16,17], identified 33 tandem repeats with a repeat unit equal or larger than 1**2**  S. pneumoniae reference strainsRP36RP37RP38RP39RP40RP41RP42RP43RP44RP45
Genes (10): CNGB1, DCUN1D1, MERTK, NR2E3, PDE6A, PDE6B, PRCD, PROM1, RGR, USH2A
